Source: Rummagene, which extracts columns of genes from supplementary tables. Genes are given as human symbols even where the study used another organism, and not in the table's order.

Genes (31): DAGLA, DIO2, GRIA1, GRIA2, GRIA3, GRIA4, GRIK1, GRIK2, GRIK3, GRIK4, GRIK5, GRIN1, GRIN2A, GRIN2B, GRIN2C, GRIN2D, GRIN3A, GRIN3B, GRM1, GRM2, GRM3, GRM4, GRM5, GRM6, GRM7, GRM8, SLC1A1, SLC1A2, SLC1A3, SLC1A6, SLC1A7
Column: main.nxml--Short_Name_of_the_Gene
Caption: and TRH receptors was studied in β2-tanycyte cell bodies isolated by laser capture microdissection (**Table 1**)  Expression of Glutamate Receptors and Transporters in β-TanycytesSLC1A1SLC1A2SLC1A3GRIA1GRIA2GRIK2GRIK3GRIK4GRIK5GRIN3AGRM4DIO2DAGLASLC1A6SLC1A7GRIA3GRIA4GRIK1GRIN1GRIN2AGRIN2BGRIN2CGRIN2DGRIN3BGRM1GRM2GRM3GRM5GRM6GRM7GRM8TRHR1TRHR2

Paper: PMC7058404
